Paper: PMC12785424
Source: Rummagene, which extracts columns of genes from supplementary tables. Genes are given as human symbols even where the study used another organism, and not in the table's order.

Column: cells-15-00041.nxml-Table_2-Protein
Genes (9): ZBTB20, LYZ, PPP1R15A, CDH5, GSN, CNDP1, SERPINA5, F12, GUCY1A2
